Paper: PMC9295959
Source: Rummagene, which extracts columns of genes from supplementary tables. Genes are given as human symbols even where the study used another organism, and not in the table's order.

Column: ppat.1010709.s006.xlsx-Sheet1-S1_Table_Predicted_transcription_factors_and_their_binding_sites_in_the_promoter_region_of_miR-263a
Caption: 1.4 kb promoter region of miR-263a were predicted. Among the nine putative transcription factors (**S1 Table**)  Nine predicted transcription factors and their binding sites in the promoter region of miR-263a.(XLSX)  Click here for additional data file
Genes (9): SOX14 GATA4 SP3 TF SP4 SOX11 E2F4 SOX2 YY1
